Paper: PMC4434848
Source: Rummagene, which extracts columns of genes from supplementary tables. Genes are given as human symbols even where the study used another organism, and not in the table's order.

Column: srep10291.pdf-1-Unnamed_0
Genes (9): AFTPH CCNL1 FAM13A H4C14 H4C8 IFI27 KCNRG LRATD2 SEPTIN4
